Gene lists read by software from the paper's tables and supplementary files (Rummagene). Names were converted to human gene symbols, whatever the organism studied; row order is not kept.

Genes (7): ATP5PF, F2, F3, F5, F7, F8, F9
Column: main.nxml-Table_3-Formulation_code; main.nxml-Table_5-Formulation

Paper: PMC10865078
